Paper: PMC5015703
Gene lists read by software from the paper's tables and supplementary files (Rummagene). Names were converted to human gene symbols, whatever the organism studied; row order is not kept.

Column: NIHMS56276-supplement-Supplementary_Table_4.csv--gene
Caption: downstream and observe where the spike-in variant is ranked according to the GWAVA score (**Supplementary Table 4**)
Genes (23): TBX1, ARSA, SYNGR1, MIF, ADSL, GRK3, CHEK2, SNAP29, GSTT1, UPK3A, PICK1, SMARCB1, GSTT2, CYP2D6, TST, COMT, XBP1, GP1BB, XRCC6, HMOX1, LIF, MRTFA, MCHR1

Column: NIHMS56276-supplement-Supplementary_Table_5.csv--annotation
Caption: using the Bonferroni correction to account for multiple testing. Unadjusted P-values are also reported (**Supplementary Table 5**)
Genes (127): CEBPB, ZNF143, NFYB, SLC22A2, REST, BDP1, CHD2, BCLAF1, PAX5, FOS, BATF, NELFE, HEY1, USF1, HNF4A, ZEB1, TFAP2A, NANOG, EP300, HDAC2, SRF, TFAP2C, SMARCA4, STAT1, CCNT2, WRNIP1, MAX, HNF4G, RFX5, TAF1, NFE2, POU2F2, BHLHE40, RXRA, POLR3A, NFKB1, TBP, ZNF263, ZBTB33, SMARCC1, BCL3, E2F4, PBX3, TCF7L2, CTCFL, NR4A1, USF2, HSF1, BRF1, SMARCB1, GABPA, STAT3, HDAC8, PRDM1, YY1, ZZZ3, MEF2A, PDLIM5, BCL11A, MXI1, ATF3, IRF4, SUZ12, POLR2A, ETS1, GATA2, BRCA1, THAP1, FOSL2, TCF12, E2F6, POU5F1, SMARCC2, SP2, ZBTB7A, ZNF274, EGR1, GATA1, NRF1, NFYA, ELF1, MYC, ELK4, H2AZ1, PPARGC1A, GTF2B, SREBF1, STAT2, FOXA2, NR2C2, SIRT6, IRF1, NR3C1, SUPT20H, SIX5, CTCF, CTBP2, IRF3, GTF2F1, E2F1, TAL1, JUNB, FOSL1, XRCC4, MAFK, JUN, SMC3, SETDB1, RAD21, KAT2A, SIN3A, JUND, GTF3C2, GATA3, MAFF, GC, SP1, SREBF2, ESRRA, BRF2, TAF7, EBF1, HMGN3, MAP6, TRIM28, FOXA1, SPI1
